Paper: PMC12683901
Source: Rummagene, which extracts columns of genes from supplementary tables. Genes are given as human symbols even where the study used another organism, and not in the table's order.

Column: 12931_2025_Article_3418.nxml-Table_2-Gene
Genes (10): CEACAM6 EGFR ENPP6 GDF15 IGFBP3 LAMP3 SELPLG SPINT1 TTR WFDC2

Column: 12931_2025_3418_MOESM2_ESM.xlsx-Table_S7-Unnamed_1
Genes (11): CCL11 CCL2 CCL21 CXCL10 CXCL11 CXCL13 CXCL17 CXCL9 SDC1 SDC4 XCL1

Column: 12931_2025_3418_MOESM2_ESM.xlsx-Table_S8-Table_S8_LASSO-selected_proteins_associated_with_idiopathic_pulmonary_fibrosis_in_training_set_n_27_366
Genes (254): ACVRL1 ADAM12 ADAMTS13 ADAMTS15 ADAMTS16 ADAMTSL2 ADGRE1 ADGRG1 AHNAK ALCAM ALPP ANGPT2 ANGPTL2 ANGPTL4 APOC1 AREG B3GNT7 B4GALT1 BACC1 BCAM BCAN BCAT1 BPIFB1 BPIFB2 BSG BTN2A1 CA4 CA6 CAPG CBLN4 CCL11 CCL17 CCL18 CCL19 CCL20 CCL4 CCL7 CCN3 CCN5 CD27 CD28 CD300E CD5 CD5L CD80 CDH2 CDH3 CEACAM6 CHAD CHCHD10 CHGA CKAP4 CLC CLEC3B CLEC5A COL24A1 COL4A1 COL6A3 COLEC12 CPXM2 CRIP2 CRNN CSF1 CSF2 CSTB CTHRC1 CXCL13 CXCL16 CXCL17 DDAH1 DDR1 DIPK2B DLL1 DPP10 DSC2 EDA2R EDAR EDN1 EFNA4 EGFR EGLN1 ENAH ENPP5 ENPP6 EPHA2 EPPK1 EZR FABP3 FABP4 FAS FASLG FBLN2 FCAMR FCAR FCER2 FCRLB FGA FGL1 FLT3LG FOLR1 FSTL1 FSTL3 GAST GCNT1 GDF15 GFRA1 GSN HAVCR1 HEPH HIP1R HNRNPUL1 HSPG2 HYAL1 ICAM1 ICAM5 IFNL1 IGFBP3 IGSF3 IL10 IL18BP IL1RN IL2RA IL32 IL33R IL5RA IL7R ITGB6 ITIH3 KDR KITLG KLKB1 KRT19 LAG3 LAIR2 LAYN LGALS1 LGALS3 LGALS3BP LGALS9 LILRA5 LILRB2 LMNB2 LRRC25 LRRN1 LTBP2 LTBR LY9 LYPD8 MDK MEPE MILR1 MMP12 MMP7 MPO MSLN MSR1 MZB1 NCR3LG1 NECTIN4 NELL2 NFASC NHERF2 NHLRC3 NID1 NOS3 NPC2 NPDC1 NPL NRP2 NT5C1A OSMR PAFAH1B3 PDCD1 PIGR PIK3IP1 PILRA PLA2G10 PLA2G15 PLAT PLXNB2 POF1B PON3 POSTN PRG2 PROS1 PRSS22 PRSS8 PRTN3 PSAP PTGDS PTPRC PTPRK PTPRN2 RNASE3 RNASET2 ROBO2 RRM2 SCGB1A1 SCGB3A1 SCGB3A2 SDC1 SDC4 SELPLG SEPTIN8 SERPINA1 SERPINA11 SERPINB8 SERPINC1 SERPINF2 SETMAR SEZ6L2 SFTPA1 SFTPA2 SFTPD SHBG SHISA5 SIGLEC1 SIGLEC10 SIRPB1 SLAMF1 SLAMF7 SMPD1 SORCS2 SPINT1 STC1 SUSD2 TCN2 TCOF1 TFF2 TFF3 THY1 TIGIT TNC TNFRSF10A TNFRSF10B TNFRSF11B TNFRSF12A TNFRSF14 TNFRSF1A TNFRSF6B TNFSF13B TNFSF8 TNR TP53I3 TPP1 TXNDC15 ULBP2 UMOD VCAM1 VSIG4 VWF WDR46 WFDC2 XCL1
